Paper: PMC11137136
Source: Rummagene, which extracts columns of genes from supplementary tables. Genes are given as human symbols even where the study used another organism, and not in the table's order.

Column: 41540_2024_Article_387.nxml-Table_1-Gene_nameb
Genes (52): MPPE1, CGRRF1, BBX, OTUD4, AGGF1, HIKESHI, GGNBP2, IRS2, DUSP10, DUSP7, ENO2, CBX4, MEF2D, HERPUD1, KLF4, MTMR12, JADE1, SNX18, KIAA0232, PRKAR2A, CDS2, HAPSTR1, USF3, PRXL2B, SRXN1, ANKRD49, GLT8D1, IKZF4, FAM162A, RLIM, IFT38, TIPARP, PEX19, LPIN2, MTHFD1, ABHD13, MCUB, ZNF273, MRPS22, RNF6, ARG2, SKI, RNF144A, MOAP1, FOCAD, ZNF331, EHBP1, EXOC3L2, PDE4D, PTGER4, ATF3, PAM

Column: 41540_2024_Article_387.nxml-Table_1-Gene_name
Genes (54): COA5, ACOX1, THEM4, FAM162A, RNF6, TMEM186, APC, RIPK2, ZNF764, CD164, DERA, ZMYM4, ING3, RTRAF, IRS2, FARS2, NCOA7, PPIL3, DUSP1, CYP2R1, SLC46A3, IRF1, BCL11B, CEP57, S100A10, EGR1, CFLAR, MRPS31, RNF113A, TM2D2, DPH5, SNX20, ZNF350, SNRK, FAM13A, CITED2, OSBPL7, OXNAD1, C11orf21, TGS1, NRBF2, KIF11, RBBP6, BNIP3, ZSCAN16, SQOR, RPF1, CD44, PIK3R1, KLF6, ZNF331, PCYOX1, PEX19, PTGR3

Column: 41540_2024_Article_387.nxml-Table_1-Gene_name_1
Genes (54): GIMAP4, GCFC2, MAPKAP1, NCF2, MORF4L1, ATPAF1, INPP4A, FOCAD, PDE4D, GDE1, DFFA, COQ5, DUSP7, BUD13, OSBPL2, ZNF559, SLC35F6, TIPARP, CASP6, RPL34, LPIN2, DBR1, UBFD1, MAP1LC3B, HINT1, METTL5, RLIM, PRORP, ATG2A, KLF4, FAM162A, NPRL2, NUDT15, BCL11B, PCYOX1, UGP2, NSMCE2, GOLGB1, ING3, HERC4, MINDY2, R3HDM2, CBX4, RBBP6, CD33, PRXL2B, SETD7, ACYP2, KDM2A, MKKS, MRPL39, FAM13A, SRSF7, KLF6
